Paper: PMC9161108
Source: Rummagene, which extracts columns of genes from supplementary tables. Genes are given as human symbols even where the study used another organism, and not in the table's order.

Column: main.nxml--Biomarker
Caption: and CDH11. Furthermore, the expression of 13 biomarkers above was addressed in three conditions (**Table 4**)  Expression of OS biomarkers in TCPS, Spheroid and Scaffold models after 7-day incubationENO1TGFB1PLOD1MVPVEGFBEHD1ERBB2HES4CXCR4CGB8PDGFBASS1CDH11
Genes (13): TGFB1 CDH11 PLOD1 VEGFB MVP PDGFB ASS1 CXCR4 ENO1 CGB8 EHD1 HES4 ERBB2
